Source: Rummagene, which extracts columns of genes from supplementary tables. Genes are given as human symbols even where the study used another organism, and not in the table's order.

Genes (7): GLI1, GLI2, GLI3, IHH, PTCH1, SHH, SMO
Column: etm-12-04-2423.nxml--Gene
Caption: various time points following PH. The primer sequences are shown in Tables I and **II**  Reverse transcription-polymerase chain reaction primer sequences for components of the Hedgehog signaling pathwaySHHIHHPTCHSMOGLI1GLI2GLI3

Paper: PMC5038904
